Paper: PMC12639692
Gene lists read by software from the paper's tables and supplementary files (Rummagene). Names were converted to human gene symbols, whatever the organism studied; row order is not kept.

Column: 12935_2025_4058_MOESM1_ESM.txt--id
Genes (674): ABI3 ACAP1 ACKR1 ACP5 ACSL5 ACTG2 ADAM19 ADAM8 ADAMDEC1 ADAMTS15 ADAP2 ADGRG5 AGAP2 AIF1 AIM2 AKAP19 AKNA ALOX5 ALOX5AP ANKRD22 ANXA1 AOAH AOC1 APBB1IP APOBEC3C APOBEC3D APOBEC3G APOBEC3H APOBR APOC1 APOE APOL1 APOL2 APOL3 APOL6 AQP9 ARHGAP15 ARHGAP25 ARHGAP30 ARHGAP45 ARHGAP9 ARHGDIB ARHGEF6 ASB2 ATP2A3 ATP6V1B1 B2M B4GALNT4 BATF BATF2 BCL11B BCL2A1 BEX1 BEX2 BIN2 BIRC3 BTK BTLA C16orf54 C19orf38 C1QA C1QB C1QC C1QL4 C1R C1S C1orf162 C2 C3AR1 CACNA2D2 CACNG6 CALHM6 CAMK2B CARD11 CARMIL2 CASP1 CCDC69 CCKBR CCL11 CCL13 CCL17 CCL18 CCL19 CCL2 CCL21 CCL22 CCL3 CCL3L1 CCL4 CCL4L2 CCL5 CCL7 CCL8 CCND2 CCR1 CCR2 CCR4 CCR5 CCR7 CCRL2 CD14 CD163 CD180 CD19 CD1D CD2 CD209 CD244 CD247 CD27 CD274 CD28 CD300A CD300C CD300LF CD37 CD38 CD3D CD3E CD3G CD4 CD40 CD40LG CD44 CD48 CD5 CD52 CD53 CD6 CD69 CD7 CD70 CD72 CD74 CD79A CD79B CD84 CD86 CD8A CD8B CD96 CELF2 CFD CHI3L1 CHIT1 CIITA CLDN6 CLDN9 CLEC10A CLEC12A CLEC2B CLEC4A CLEC4E CLEC7A CLIC2 CMKLR1 CNTFR COL15A1 COL26A1 COL4A5 COL6A3 COL9A2 COL9A3 CORO1A COXFA4L3 CPA3 CPAMD8 CRABP1 CRABP2 CRTAC1 CRTAM CSF1 CSF1R CSF2RA CSF2RB CSF3R CST7 CSTA CTLA4 CTSE CTSK CTSL CTSS CTSW CXCL10 CXCL11 CXCL13 CXCL9 CXCR3 CXCR6 CYBB CYTH4 CYTIP CYTL1 DACT2 DAPP1 DCN DERL3 DIPK1B DOCK10 DOCK2 DOCK8 DOK2 DOK3 DPP4 DPYD DRAM1 EBI3 ECRG4 EDN3 EMB EMID1 EMP3 EMX2 EOMES EPHB3 EPSTI1 ETS1 ETV7 EVI2A EVI2B FAM78A FASLG FBN3 FBP1 FBXO6 FCER1G FCGR1A FCGR2A FCGR2B FCGR3A FCMR FCN1 FCRL3 FCRL5 FCRLA FDCSP FERMT3 FGD2 FGF9 FGL2 FGR FKBP5 FLI1 FMNL1 FOLR2 FOXO6 FOXP3 FPR1 FPR3 FYB1 GAB3 GAL3ST4 GATA2 GATA3 GBP1 GBP2 GBP3 GBP4 GBP5 GCH1 GFI1 GGT5 GIMAP1 GIMAP2 GIMAP4 GIMAP6 GIMAP7 GIMAP8 GLIPR1 GMFG GNG2 GNGT2 GNLY GPNMB GPR171 GPR173 GPR174 GPR18 GPR183 GPR25 GPR34 GPR65 GPR68 GPR84 GPSM3 GRAP2 GYPC GZMA GZMB GZMH GZMK GZMM HAVCR2 HCK HCLS1 HCST HIF3A HK3 HLA-A HLA-B HLA-C HLA-DMA HLA-DMB HLA-DOA HLA-DOB HLA-DPA1 HLA-DPB1 HLA-DQA1 HLA-DQA2 HLA-DQB1 HLA-DQB2 HLA-DRA HLA-DRB1 HLA-DRB5 HLA-E HLA-F HMGA2 HMOX1 HSD11B1 ICAM1 ICAM3 ICOS IDO1 IFFO1 IFI16 IFI35 IFIT3 IFNG IGDCC3 IGF2 IGFBP2 IGLL5 IGSF3 IGSF6 IGSF9 IKZF1 IKZF3 IL10RA IL12RB1 IL15RA IL16 IL18 IL18BP IL18RAP IL1B IL21R IL2RA IL2RB IL2RG IL32 IL4I1 IL7R INPP5D IRF1 IRF4 IRF8 ISG20 ITGAL ITGAM ITGAX ITGB2 ITGB7 ITK ITM2A ITM2C JAK3 JAKMIP1 JAML JCHAIN KCNAB2 KCNG1 KCNK15 KIF1A KIR2DL4 KLHDC7B KLHL6 KLRB1 LAG3 LAIR1 LAIR2 LAMA1 LAMP3 LAP3 LAPTM5 LAT2 LAX1 LCK LCP1 LCP2 LDOC1 LGALS2 LGR5 LILRA5 LILRB1 LILRB2 LILRB4 LPXN LRRC25 LRRC75B LRRN2 LRRTM1 LSP1 LST1 LTA LTB LUM LY86 LY9 LY96 LYL1 LYSMD2 LYZ MACROH2A2 MAF MAFB MAP4K1 MARCO MATK MCUB MDFIC MEI1 MEX3A MFAP2 MFNG MILR1 MLKL MMP12 MMP9 MNDA MPEG1 MRC1 MS4A1 MS4A4A MS4A6A MS4A7 MSC MSI1 MSR1 MT2A MYO1F MYO1G MZB1 NCF1 NCF2 NCF4 NCKAP1L NCR3 NFAM1 NKG7 NLRC3 NLRC5 NNMT NPL NPTX2 NR1H3 NSG1 NUGGC NUPR2 OAS2 OASL OBSCN OBSL1 OLR1 OR2I1 OSCAR OSM P2RX7 P2RY10 P2RY13 P2RY8 PARVG PAX2 PCED1B PCSK1N PDCD1 PDCD1LG2 PECAM1 PIK3AP1 PIK3CD PIK3CG PIK3R5 PIM2 PLA2G2D PLA2G7 PLAAT1 PLAAT4 PLCB2 PLEK PLXNC1 PNMA3 PNMT POSTN POU2AF1 PPP1R16B PPP1R18 PPP1R1B PRAME PRAP1 PRDM1 PRF1 PRKCB PSMB10 PSMB9 PSTPIP1 PTAFR PTGDS PTPN22 PTPN7 PTPRC PYHIN1 RAB31 RAC2 RAMP3 RARRES2 RASAL3 RASL11B RASSF5 RCSD1 RENBP RFTN1 RGS1 RGS2 RHOH RNASE2 RNASE6 RSPO4 S100A4 S100A8 S100B S1PR4 SAMD11 SAMD9L SAMSN1 SASH3 SBSPON SCGB2A2 SCIMP SCNN1G SCUBE3 SCX SDK1 SDS SECTM1 SELL SELP SELPLG SEMA6A SEPTIN1 SERPINA1 SH2D1A SH2D2A SIGLEC1 SIGLEC10 SIGLEC14 SIGLEC7 SIGLEC8 SIGLEC9 SIRPG SIT1 SLA SLA2 SLAMF1 SLAMF6 SLAMF7 SLAMF8 SLC15A3 SLC2A3 SLC2A5 SLC37A2 SLC38A3 SLC7A4 SLC7A7 SLC9A9 SLCO2B1 SMCO4 SMPDL3A SNX10 SNX20 SOCS1 SOWAHD SP140 SPARCL1 SPHK1 SPI1 SPN SQOR SRARP SRGN SST STAB1 STAT1 STAT4 STK10 STK17B STX11 SULF1 TAGAP TAP1 TAP2 TASL TBC1D10C TBX21 TCF7L1 TDRP TESPA1 TFEC TGM2 THBS2 THEMIS THNSL2 TIGIT TIPE2 TLR2 TLR4 TLR7 TLR8 TMC8 TMEM119 TMEM140 TMEM150B TMEM156 TMEM176B TMEM178A TMEM190 TMEM59L TMIGD2 TNFRSF14 TNFRSF17 TNFRSF19 TNFRSF1B TNFRSF4 TNFRSF9 TNFSF13B TNFSF8 TNFSF9 TPSAB1 TPSB2 TRAF1 TRAF3IP3 TRAT1 TREM2 TRIM22 TRPV2 TSPAN7 TUSC3 TYMP TYROBP UBASH3A UBD UBE2L6 UGT2B7 UPK2 VAMP5 VAV1 VCAM1 VMO1 VNN2 VPREB3 VSIG4 VSIR WARS1 WAS WDFY4 WDR86 WFDC2 WIPF1 WNT11 WNT2 XCL2 ZAP70 ZBED2 ZBP1 ZNF683
